Paper: PMC13771700
Gene lists read by software from the paper's tables and supplementary files (Rummagene). Names were converted to human gene symbols, whatever the organism studied; row order is not kept.

Column: v1.xml-Table_1A-Marker; v1.xml-Table_1B-Marker
Genes (5): ICAM1, ITGB1, PTPRC, THY1, PECAM1
